Gene lists read by software from the paper's tables and supplementary files (Rummagene). Names were converted to human gene symbols, whatever the organism studied; row order is not kept.

Genes (44): BLM, CCNA2, CCNE1, CDC25B, CDC45, CDC6, CDC7, CDT1, CHTF18, CUL4A, DBF4B, DSCC1, FANCM, GINS4, GMNN, HMGA2, MCM10, MCM2, MCM4, MCM7, MCM8, MCM9, ORC4, PCNA, PLK1, POLB, POLD1, POLE, POLG, POLH, POLI, POLK, POLL, POLM, POLN, POLQ, RAD18, RECQL, RECQL4, REV1, REV3L, SHPRH, SMC5, UBE2A
Column: bcj201639x1.docx-0-Gene_ID
Caption: Click here for additional data file

Genes (41): ACTB, ASF1A, ATM, ATR, B2M, BRCA1, BRCA2, CHEK1, CHEK2, CLSPN, EP300, ERCC1, FANCD2, GAPDH, GUSB, HELQ, HMBS, IPO8, LIG3, LIG4, LMNB1, LPL, MBTD1, MKI67, MORF4L2, NHEJ1, PHF12, PRKDC, RAD17, RAD51, RAD9A, RPA1, SIN3B, SIRT1, SIRT6, SMARCAL1, TIMELESS, TOPBP1, TP53, XRCC1, XRCC4
Column: bcj201639x1.docx-1-Gene_ID
Caption: Click here for additional data file

Genes (5): ASF1A, DSCC1, MCM8, PCNA, POLD1
Column: bcj201639x1.docx-3-Replication_fork_progression
Caption: Click here for additional data file

Genes (6): POLB, POLH, POLI, POLM, POLN, UBE2A
Column: bcj201639x1.docx-3-Specialized_polymerases_and_translesional_synthesis
Caption: Click here for additional data file

Paper: PMC5141354
